Paper: PMC12320664
Source: Rummagene, which extracts columns of genes from supplementary tables. Genes are given as human symbols even where the study used another organism, and not in the table's order.

Column: main.nxml-Table_I-Etiology_of_CKD
Genes (5): PRKD1, SPARC, TBCE, CGN, CRACD
